Gene lists read by software from the paper's tables and supplementary files (Rummagene). Names were converted to human gene symbols, whatever the organism studied; row order is not kept.

Genes (11): ACKR3 ACSL1 AKT3 COL3A1 CTAGE6 FBF1 HAPLN1 MYLK3 NID1 POU5F1 SOX2
Column: 13287_2025_4194_MOESM1_ESM.docx-1-Supplementary_Table_2_The_sequences_of_qRT-PCR_primers_used_in_this_study

Paper: PMC11849350
